Gene lists read by software from the paper's tables and supplementary files (Rummagene). Names were converted to human gene symbols, whatever the organism studied; row order is not kept.

Genes (95): ATM BCORL1 CSF3R TP53 NOTCH2 MED12 SIN3A RPL5 KDM5C TSC2 RAD54L GNAS NAV3 TSHZ3 KDR PIK3CA CARD11 GATA3 PDGFRB TET2 FGF19 AKT3 PRKN SPEN MAP2K4 RARA NF1 HRAS ARID5B STAT3 FANCA NTRK3 ROS1 ARID2 TET1 GATA4 EPHB1 FOXO3 RBM10 PTPRT GATA1 CD80 PIK3C2G CHEK2 AURKB NTRK2 IRF4 NSD3 DDR2 ETV1 JAK3 PARP1 FH XPO1 RICTOR NFE2L2 SETD2 IGF1R MET IRS2 PBRM1 SETBP1 TNFAIP3 FLT3 PTPRO PHF6 ALK BCOR CDKN2B TSC1 MTOR EP300 NF2 KMT2C EGFR CDKN2A FLT4 KIT KMT2D RB1 PTEN SDHA LRRK2 SOX17 BRAF TNFSF4 PTK6 BTK PTPRD ERBB2 CREBBP DICER1 VEGFB PIK3C2B TAF1
Column: Table_3.XLSX-Sheet1-Unnamed_1
Caption: somatic mutations of each tumor sample were analyzed and summarized in Figure 1 and **Supplemental Table 3**  Click here for additional data file

Genes (66): BAGE CD160 BLM APC CCNE1 AJUBA ALK ARID5B BARD1 BCORL1 ACVR2A CBFB AXL CD276 BRAF CCND2 CCND3 ATRX ARHGAP35 B2M BCL2 BMPR1A AR BCL2L1 BTLA BTK CCND1 BAP1 BCL2L2 BTG2 AXIN2 ARFRP1 BTG1 CD274 CALR B4GALT3 CASP8 AMER1 AURKA AURKB AKT3 ARHGEF12 EMSY AKT1 AXIN1 CD244 BCOR ASXL1 AKT2 BCL6 CARD11 BRIP1 ARID2 ARAF ACVR1B CD28 BRCA2 CBL BRCA1 ALOX12B ATM BRD4 ABL1 ATR ARID1A CD22
Column: Table_1.XLSX-Genes_with_full_CDS-Table_S1_Information_of_the_457-gene_panels
Caption: probe pool (the 457 genes panel, Berry Oncology, Peking, China) to capture target fragments (**Supplementary Table 1**)  Click here for additional data file

Genes (64): EPHA3 EED CDKN1B CSF1R CDK4 EPPK1 CEBPA CTNNB1 CIC CD70 CXCR4 CD79B DIS3 CD79A CREBBP DAXX CDKN2B CDC73 CD80 EIF4A2 DOT1L CUL4A ELF3 EPHA2 CDK8 CYP17A1 EPHA1 ERBB3 EP300 CHEK2 CDKN2A CDKN1A EPHB4 EPHB6 ERCC4 CD69 CDK12 EOMES CRKL CDK6 EGFR CDKN2C CTCF ERCC3 DICER1 ERBB2 CDH1 CTLA4 DDR1 CTNNA1 ERCC2 CUL3 CD48 CD38 ERBB4 DNMT3A CHEK1 CD86 CSF3R DDR2 CTAG2 EGR3 EPCAM EPHB1
Column: Table_1.XLSX-Genes_with_full_CDS-Unnamed_1
Caption: probe pool (the 457 genes panel, Berry Oncology, Peking, China) to capture target fragments (**Supplementary Table 1**)  Click here for additional data file

Genes (64): EZH2 GNAQ FANCM FGF3 FOXA2 GRM3 HDAC2 FANCA ERRFI1 ESR1 FGF19 HDAC6 FGFR4 FLT3 HGF FOXO3 FGF6 ETV1 HDAC1 HNF1A H3-3A GATA4 FANCC FGFR3 GREM1 H2BC5 FGF10 FH FGF14 HAVCR2 H1-2 ERG GALNT12 FGFR1 FGFR2 GNA11 GATA6 FBXW7 FANCG FGF4 FAS GSK3B GNA13 FOXL2 HDAC3 FLT4 FGF23 HRAS GABRA6 FRK GATA1 TENT5C FLCN FANCL FOXP1 GATA2 GAGE1 FLT1 GNAS FGF12 H3-5 FOXA1 GATA3 FUBP1
Column: Table_1.XLSX-Genes_with_full_CDS-Unnamed_2
Caption: probe pool (the 457 genes panel, Berry Oncology, Peking, China) to capture target fragments (**Supplementary Table 1**)  Click here for additional data file

Genes (64): IDH2 IGF1R KDM6A JAK1 MEF2B LEF1 MAP2K4 MCL1 ICOS KDM5C MAGEA4 MAPK1 MAGEA1 LIMK1 KIT MAP3K13 MAGEA12 ID3 KDM5A IL7R MAPK8IP1 KRAS MAP2K1 IRF2 JAK2 KLHL6 IKBKE ITK IKZF1 LYN KMT2C LRRK2 KMT2D JAK3 IGF2 MAPK11 JUN MERTK LAG3 ICOSLG KMT2B IRS2 LCK MED12 INSR IDH1 INPP4B MET MDM4 MEN1 KITLG MAP2K2 MAGEC2 KEL MECOM LTK LIFR KMT2A MAF MAP3K1 MAGEA3 MDM2 KEAP1 IRF4
Column: Table_1.XLSX-Genes_with_full_CDS-Unnamed_3
Caption: probe pool (the 457 genes panel, Berry Oncology, Peking, China) to capture target fragments (**Supplementary Table 1**)  Click here for additional data file

Genes (65): NKX2-1 PIK3CD MITF PIK3C2G PARP3 PIK3CB PARP1 NCOA4 NOTCH2 NOTCH3 MKNK1 NPM1 MYC PHF6 NAV3 P2RY8 NF2 MSH3 NFKBIA PIK3CG NF1 NFE2L3 NRAS PCBP1 MSH2 PDGFRB NOTCH4 PARP2 MTAP NBN PALB2 MST1R NFE2L2 PIK3C2B NTRK2 PRKN MUTYH PCNA PIK3R1 MLH1 MSH6 MPL MTOR PDCD1LG2 NTRK1 NOTCH1 PDCD1 PIK3CA NCOR1 NSD1 PDK1 MRE11 NT5E MYCN NTRK3 PIGF NEK11 MYCL PBRM1 PAX5 PHOX2B MLH3 MYD88 PDGFRA NT5C2
Column: Table_1.XLSX-Genes_with_full_CDS-Unnamed_4
Caption: probe pool (the 457 genes panel, Berry Oncology, Peking, China) to capture target fragments (**Supplementary Table 1**)  Click here for additional data file

Genes (65): RPA1 PMS1 PPP2R2A SGK1 RAD51D ROS1 PRDM1 SDHD RAC1 POLE PTPN11 REL POLD1 RAD52 PRKCI SDHB PRX SH2D1A PTPRO SETBP1 QKI PRKAR1A RPL5 PPARG PPP2R1A RBM10 RPL22 RAD51C SDHA PTPRT RAD21 PTEN RAF1 SETD2 POLQ RICTOR PTCH1 RPTOR RB1 RUNX1 RNF43 SIK1 PTPRD PTPRK RET RPA2 RARA PTK6 RAD54L RAD51B SF3B1 PIM1 RECQL4 SDHC PPM1D RAD51 RECQL PRF1 SLAMF7 SMAD2 SMAD4 RAD50 RPA3 PMS2 SIN3A
Column: Table_1.XLSX-Genes_with_full_CDS-Unnamed_5
Caption: probe pool (the 457 genes panel, Berry Oncology, Peking, China) to capture target fragments (**Supplementary Table 1**)  Click here for additional data file

Genes (65): TNFSF18 TBX3 TNFSF14 TGFBR2 NSD3 TBL1XR1 TEK TET1 ZNF703 SUFU U2AF1 TAF1 HSD3B1 SOCS1 TOP1 SOX2 SMARCB1 SNCAIP ERCC5 TNFSF4 XPO1 TNFAIP3 SOX9 TSHZ2 VTCN1 SYK NSD2 TYRO3 VEGFA TSHR TNFRSF18 TLR4 XRCC2 WT1 TAS2R38 TSC2 TP53 SOX17 SRC TNF TIPARP SPATA2 TET2 SMC3 SPEN SPOP VEGFB SMARCA4 PIK3R2 TNFSF11 STAG2 TGFB1 TSC1 MGMT SMC1A TSHZ3 SMO TNFRSF4 ZNF217 VEZF1 USP9X STK11 TNFRSF14 STAT3 VHL
Column: Table_1.XLSX-Genes_with_full_CDS-Unnamed_6
Caption: probe pool (the 457 genes panel, Berry Oncology, Peking, China) to capture target fragments (**Supplementary Table 1**)  Click here for additional data file

Genes (7): NTRK1 ROS1 NTRK2 NTRK3 RET ALK NRG1
Column: Table_1.XLSX-Fusion-Table_S1_Information_of_the_457-gene_panels
Caption: probe pool (the 457 genes panel, Berry Oncology, Peking, China) to capture target fragments (**Supplementary Table 1**)  Click here for additional data file

Genes (5): SLC3A2 ETV6 VAMP2 SDC4 CD74
Column: Table_1.XLSX-Fusion-Unnamed_2
Caption: probe pool (the 457 genes panel, Berry Oncology, Peking, China) to capture target fragments (**Supplementary Table 1**)  Click here for additional data file

Genes (22): MDM2 RAF1 ERBB2 BRAF SMO KRAS TOP1 FGFR2 MAPK1 MET PIK3CA PDGFRA FGFR1 VEGFA CDK6 ALK MYCN EGFR KIT CCND1 CDK4 NOTCH1
Column: Table_1.XLSX-CNA-Table_S1_Information_of_the_457-gene_panels
Caption: probe pool (the 457 genes panel, Berry Oncology, Peking, China) to capture target fragments (**Supplementary Table 1**)  Click here for additional data file

Genes (25): BRIP1 CBL AXIN2 AKT1 BAP1 CDKN1B BRCA1 DDR2 DICER1 BRCA2 CREBBP CDKN2A CDH1 BLM BMPR1A CDK4 ABL1 AR APC BRAF BARD1 ATM CTNNB1 CHEK2 CTNNA1
Column: Table_1.XLSX-Germline-Table_S1_Information_of_the_457-gene_panels
Caption: probe pool (the 457 genes panel, Berry Oncology, Peking, China) to capture target fragments (**Supplementary Table 1**)  Click here for additional data file

Genes (25): MEN1 DNMT3A EPHA2 GREM1 MET ESR1 MAP2K1 MAP2K2 ERCC4 GNAS GALNT12 FANCA KIT FANCC MLH1 EPCAM FH KRAS FGFR3 EGFR FLCN IDH2 FANCM MITF FGFR2
Column: Table_1.XLSX-Germline-Unnamed_1
Caption: probe pool (the 457 genes panel, Berry Oncology, Peking, China) to capture target fragments (**Supplementary Table 1**)  Click here for additional data file

Genes (25): PALB2 PDGFRA PTPN11 PTCH1 MRE11 MSH3 POLD1 PIK3CA NRAS MUTYH MSH2 NBN PPM1D NTRK1 MTOR POLE PMS2 NF1 PMS1 PTEN MPL MSH6 PRKAR1A MLH3 PBRM1
Column: Table_1.XLSX-Germline-Unnamed_2
Caption: probe pool (the 457 genes panel, Berry Oncology, Peking, China) to capture target fragments (**Supplementary Table 1**)  Click here for additional data file

Genes (22): RAD51D SMAD4 SDHB RAF1 RAD51C RET VHL SMARCA4 RB1 RECQL TGFBR2 RECQL4 SDHC TSC2 RAD50 SDHD SDHA XRCC2 TP53 STK11 SUFU TSC1
Column: Table_1.XLSX-Germline-Unnamed_3
Caption: probe pool (the 457 genes panel, Berry Oncology, Peking, China) to capture target fragments (**Supplementary Table 1**)  Click here for additional data file

Paper: PMC7925901
